Paper: PMC7131892 (part 50 of 222)
Gene lists read by software from the paper's tables and supplementary files (Rummagene). Names were converted to human gene symbols, whatever the organism studied; row order is not kept.

Column: NIHMS1554664-supplement-Sup_DataSet_5.xlsx-GO_ALS-Unnamed_48
Caption: top of the list by performing an incremental enrichment analysis (Methods, see Supplementary Data 4–**5**)  Supplementary Data 5 Gene ontologies of brain disorder risk genes based on cMAGMA
Genes (113): ABCG1, AEBP1, ANGEL2, AP1S1, ARID3A, BCAN, BCR, CCNC, CD1D, CHRNB2, CLDN7, CLEC4D, CLN8, CLTC, CPLANE1, CTNNAL1, DAB2IP, DDX5, DICER1, DNAH17, DNAJC3, DUOXA1, EGFR, EPN2, ERCC2, FAIM2, FCGR3A, FER, FOXC2, GAL3ST4, GAS2L3, GDF15, GET4, GFRA4, GLI3, GRB2, GRIN2A, HOXD3, HPCA, HSPA6, IFNAR2-IL10RB, IL6ST, IMP4, IMPDH1, ITGB8, JAK2, KCNJ16, KLHL24, KLHL30, LARGE2, LCMT2, LITAF, LMAN2, LRRTM3, MALT1, MAPKAPK2, MATN2, METTL14, MOCS3, MST1R, MTMR9, MX2, MXD3, MYL2, NAB1, NFE2L2, NKX2-1, NPEPPS, NR0B2, NR4A3, NUP153, OR8H2, PAK1, PDCD4, PITPNA, PPARGC1A, PRKCD, PRKCG, PRMT5, PROM2, PROX1, PTCH1, PTPRK, RBM14, RBSN, RIGI, RNF2, SCYL2, SETDB1, SLIRP, SNX10, SNX33, SPACA7, SRC, SRP54, STAT2, STIL, SYNGR1, TGFB1I1, TIMP3, TM9SF4, TOP2B, TPM1, TRAP1, TRIM71, TWNK, ULK3, UQCRC2, WARS2, WFS1, XRCC5, YTHDC1, ZBTB38

Column: NIHMS1554664-supplement-Sup_DataSet_5.xlsx-GO_ALS-Unnamed_49
Caption: top of the list by performing an incremental enrichment analysis (Methods, see Supplementary Data 4–**5**)  Supplementary Data 5 Gene ontologies of brain disorder risk genes based on cMAGMA
Genes (112): AARS2, ABITRAM, ACAN, ADRA1A, AGXT, AK1, APOA2, ARFRP1, ARPC1A, ART5, ASF1B, ASPH, BCL2, BDNF, BMP3, BSX, CAMKMT, CAST, CD1C, CDC37, CDKN1B, CEBPA, CLDN5, COLQ, DAW1, DCLK1, DHH, DNM2, DRC4, DTX3, DUOXA2, DUSP5, EIF4EBP2, ENC1, EXOSC8, FBXO15, FBXW7, GADD45A, GCKR, GCSH, GDF9, GNG13, HAPLN2, HOXA3, HOXD13, IL10, IL2RA, JUN, JUP, KANK2, KCNMA1, KDM3B, KIF22, KIF24, KLF2, LMNTD1, LMX1B, MACROH2A1, MAP1LC3B, MARK2, MATN2, MB, MEGF9, MEN1, MERTK, METTL15, MICALL2, MUC17, MYO6, NCSTN, NEU4, NFATC4, NPHS1, NTRK2, OMG, OR5AS1, PAQR6, PARD6A, PDGFB, PEDS1-UBE2V1, PHETA1, PIWIL1, PKD2, PLA2G6, POLR1E, PRKCB, PSD4, PTPRR, RGCC, RNF208, RPL19, RPS6KB1, RRAGC, SART1, SETD2, SETX, SH3GL2, SLC17A8, SLC9A2, SMAD4, SMARCB1, SNCA, SNW1, TMED2, TP53, TRIP11, UFSP2, UGP2, VDR, VPS25, WTIP, ZBTB14

Column: NIHMS1554664-supplement-Sup_DataSet_5.xlsx-GO_ALS-Unnamed_50
Caption: top of the list by performing an incremental enrichment analysis (Methods, see Supplementary Data 4–**5**)  Supplementary Data 5 Gene ontologies of brain disorder risk genes based on cMAGMA
Genes (107): AFG3L2, AGPAT5, AKAP8, AMBP, ANGPT1, APOBEC2, AQP5, AXL, BIRC2, BMP4, BMP7, BSG, CAV3, CD1E, CD36, CDC37L1, CEBPB, CELF1, CHEK2, CHI3L1, CLTC, CREB1, CYP3A4, DAGLB, DDRGK1, DDX50, DNAJC5, DUOX2, E2F1, EGR1, ELP3, EPHA2, FZD7, GANC, GDF11, GDF6, GLMN, GNAZ, GTF2H5, GXYLT2, HOXA5, ILK, ITGAV, ITGB3, KAT2B, KCMF1, KCNS2, KDM6B, KIF13B, LSM10, MAPK1, MAPK3, MAPT, MBD1, METTL21A, MYD88, MYOT, NCOA7, NDFIP1, NDUFB10, NECTIN2, NEURL1B, NOTCH1, OR6B2, PIK3CA, PLA2G6, POSTN, PPARD, PPARGC1A, PPIF, PRKACB, PRMT5, PTPRD, PVR, RAB21, RAB34, RAMAC, RASA1, RGS3, RIF1, RNF114, RPA2, RPS27A, SEH1L, SELL, SLC35C1, SLC8A2, SLC8A3, SMAD6, SOCS3, SPTSSB, SRC, SSBP4, STARD9, SUV39H2, SYK, TBX2, TRMT1L, TSC2, ULBP2, USO1, VASP, VSTM5, VTN, WIPF2, ZFYVE28, ZW10

Column: NIHMS1554664-supplement-Sup_DataSet_5.xlsx-GO_ALS-Unnamed_51
Caption: top of the list by performing an incremental enrichment analysis (Methods, see Supplementary Data 4–**5**)  Supplementary Data 5 Gene ontologies of brain disorder risk genes based on cMAGMA
Genes (102): ABCG1, ACVR1B, ADAM11, ADORA1, AP1AR, ATP13A2, ATP1A1, AVP, BCL11A, BRAF, CCAR2, CDK4, CDKN1B, CHL1, CHMP2A, CHMP4B, CLCN1, CNTN2, CSK, CTSB, CTSZ, CYP1A2, DGKQ, DICER1, DPY19L4, DUSP6, DYNLL2, EMG1, EPX, ERBB2, FAF1, FBXW7, FOXP1, GALK1, GLI3, GPR161, GRWD1, GTPBP4, HECTD3, HGSNAT, HMOX1, HNRNPK, HSF1, IFT172, IL1RN, IPO11, JAKMIP3, KCNJ6, KCTD13, KIF14, KLHL11, LRP1, MACF1, MAML2, MGAM, MYOG, NCOA6, NDFIP1, NFATC1, NODAL, NOP10, NTRK2, NUTF2, OR5P3, OVOL2, P2RX7, PARP14, PCNA, PHB2, PHLDB2, PIK3CD, PKD2, PLS1, POSTN, POU4F1, PRKAR2A, PSEN1, PSMD13, PTGES3, PTK2, PTPRT, RAB11B, RAB5B, RPS3, SASH1, SDHC, SELP, SEMA5A, SGMS1, SIRPB1, SKP2, SMC3, TEX101, TPGS1, TPM4, TRMT10A, TRMT112, TRMT13, TWNK, UBASH3B, UTP4, VPS4A

Column: NIHMS1554664-supplement-Sup_DataSet_5.xlsx-GO_ALS-Unnamed_52
Caption: top of the list by performing an incremental enrichment analysis (Methods, see Supplementary Data 4–**5**)  Supplementary Data 5 Gene ontologies of brain disorder risk genes based on cMAGMA
Genes (101): ADAM8, AHCTF1, AKT1, ANKS1B, AP3B1, ATG7, BARX1, BCL2, CAT, CCND1, CEMIP, CHRNB2, CISH, CLEC4A, COL4A2, CSK, CYP4B1, DEFA1, DHX40, EGF, EIF2B1, ENO3, EPB41L3, ETS1, ETV5, EXOSC9, FBXO5, GATA4, GIPC1, HAUS6, HBA2, HPSE, HRG, IDE, IL36RN, JAG1, KCNB1, KCNK5, KDM3A, KIF18A, KLHL3, KLHL38, MAPK3, MED10, METTL14, MKKS, MMRN2, MX1, MYOCD, NAV1, NDC80, NEUROD1, NR2F2, OR5P2, PARP15, PCSK9, PFN1, PICALM, PLAGL1, PLXNB2, PSMD12, PTP4A3, PTPDC1, RACK1, RADIL, RARA, RBM22, RBP7, RHBG, RPS3A, S100A7A, SACK1D, SAXO2, SDC3, SETX, SFRP1, SGCE, SIX3, SMURF1, SNCA, SOX4, SRSF1, STARD4, SYNE1, TAB1, TAF4B, TALDO1, TGFB2, TGFBR1, TRMT10C, TRMT5, TTN, UBAP1, VDR, VPS35L, WNT3, WNT9A, XIRP1, YOD1, YWHAH, ZFP36L2

Column: NIHMS1554664-supplement-Sup_DataSet_5.xlsx-GO_ALS-Unnamed_53
Caption: top of the list by performing an incremental enrichment analysis (Methods, see Supplementary Data 4–**5**)  Supplementary Data 5 Gene ontologies of brain disorder risk genes based on cMAGMA
Genes (101): ADORA2A, ALDH1A2, ALDOC, AQP7, ATP1B2, BAG2, BANK1, BCAN, BCL6, BMPR1A, CACTIN, CBR4, CCT5, CD33, CDC25C, CERS1, CHMP1A, CLTC, CNOT2, CRHR1, CTSS, CXCR4, DCDC2, DMTN, DNAJB1, EFNB2, EGF, EGFR, EP300, ETS1, FA2H, FBLL1, FHL2, GLI1, GPER1, GYS2, HNRNPA1, HOOK2, HSF1, HTR2A, IL10, IL18BP, ITPR2, JAG2, KASH5, KAT2A, KBTBD11, KICS2, LAMC1, LARS1, LBH, LGALS3BP, LRIG2, LRRC38, LRSAM1, MALL, MAPK8IP1, MEPCE, METTL16, MIB1, MOCS3, MSX1, MT3, MYO6, NFIC, NOTCH3, NRG1, NSG2, NSUN3, NUMA1, OR5D14, P4HTM, PAXIP1, PCDHA9, PKD2, PRKAA2, PRKCI, PTK2, RAB11A, RAB35, RAC1, RECQL5, RETREG1, RPTOR, SEMA5B, SERPINA1, SLC25A29, SNCA, STARD4, TLR1, TNKS, TRIAP1, TWNK, UBR5, VEGFB, VHL, WNT1, XPO1, ZFP36L1, ZNF746, ZNF830

Column: NIHMS1554664-supplement-Sup_DataSet_5.xlsx-GO_ALS-Unnamed_54
Caption: top of the list by performing an incremental enrichment analysis (Methods, see Supplementary Data 4–**5**)  Supplementary Data 5 Gene ontologies of brain disorder risk genes based on cMAGMA
Genes (98): AARS2, ABLIM3, ACTN4, AKT1, AMN, APOBEC3F, ARRDC3, ARV1, ATF4, ATPSCKMT, AXL, BMP4, BTG2, CBR4, CCND2, CD247, CDHR2, CEMIP, CMTR2, COL1A1, CPAP, CRABP1, DDX5, DLK1, DNAAF11, DUSP23, DUSP6, EGR1, EIF2B5, FBXW4, FOXC2, FZD1, GDF9, GOLIM4, GPR183, GSDMD, GSK3B, GYG1, HLCS, IGF2BP1, IL1B, INTS1, KCNT2, KIF13B, KLF4, KLHDC7A, LMO2, LNPEP, MAN2A1, MAP1LC3C, MAPK3, MAVS, MCIDAS, MDM2, METRN, MYL11, NDUFC1, NDUFS6, NKX2-1, NT5E, OGFOD3, OR5D18, P2RX4, PAK1, PCDHA8, PDPN, PDS5B, PEX14, PHB2, PIK3CA, PNP, PPARD, PRDX5, RAB5A, RECQL5, RNF138, RPS6KA5, RWDD1, SCUBE3, SH3GLB1, SIRAL1, SLC34A3, SORT1, STMN2, STRN, SULF1, TCF4, TERT, TGFB1, THBS1, TLR6, UBC, VPS4A, WFS1, WIPF3, WNT5A, WNT7B, XXYLT1

Column: NIHMS1554664-supplement-Sup_DataSet_5.xlsx-GO_ALS-Unnamed_55
Caption: top of the list by performing an incremental enrichment analysis (Methods, see Supplementary Data 4–**5**)  Supplementary Data 5 Gene ontologies of brain disorder risk genes based on cMAGMA
Genes (99): ALKBH5, ANK2, ARPC2, ASCL1, AVPR1A, BCDIN3D, BMF, BTG2, C1QTNF1, CCL22, CDKN2C, CFC1, COL1A1, COLEC10, CSK, CTSB, DAB2IP, DDX42, DHX58, DLG5, DRAXIN, DUSP10, DUSP19, ECD, EGFR, EHF, EMILIN1, ENO1, EPHA7, EPYC, FBXO4, FBXW7, FMN1, FOXJ1, FPGS, GIPC1, GJB5, GPER1, GPI, GPLD1, HBA1, HBB, HGS, HMGCS1, HOOK1, HTRA1, HYAL1, IL6, ITGAV, KCNC1, KISS1, KLHL28, LEPROT, LRRC52, MDM2, MPP7, MUC20, NCAPG, NDUFB9, OR9Q1, OSGEPL1, PARP10, PBX1, PCDHA7, PEDS1, PIK3CA, PPARD, PPARGC1A, PPP2R1A, PRKCE, PSMA6, RAB18, RAB3D, RASSF3, RBM14, REP15, RFLNB, RGS12, RPL23, RPP40, SDCBP, SEC24A, SEH1L, SELENBP1, SERPINA6, SIX1, SNCA, STAT6, SUMO1, SUV39H2, SVIP, TGFB1, TNNI1, TRAP1, TRPM4, UBE3A, USPL1, VTN, ZNRF2

Column: NIHMS1554664-supplement-Sup_DataSet_5.xlsx-GO_ALS-Unnamed_56
Caption: top of the list by performing an incremental enrichment analysis (Methods, see Supplementary Data 4–**5**)  Supplementary Data 5 Gene ontologies of brain disorder risk genes based on cMAGMA
Genes (95): ACTC1, ACTR1B, ACVRL1, ANGPTL4, ANXA2, CARD8, CARNMT1, CCL17, CCN3, CCNB1, CDK5R1, CDKN2A, CDKN2C, CHD4, CLEC17A, DEFA3, DHX15, DLAT, DLL4, DNER, DUSP11, EEF1E1, ELF5, EPS8L1, FBLL1, FBN1, FBN2, FOXN4, FOXP1, FSCN1, GAD2, GEMIN2, GPX4, GTF2H2, HBB, HSPA8, IL10, KCNF1, KCNK1, KCTD2, KIF3A, KLF2, LRP1, MAPK1, MDH2, MELTF, MT3, MTMR14, NCKAP1L, NDRG1, NEIL2, NFKBIA, NKX3-2, NPHP3, NR2E1, OR9Q2, ORC1, PAQR8, PARK7, PCDHA5, PIK3R2, PLAA, PPARGC1A, PRKCG, PRKCI, PTPN1, PTPRK, PTPRS, PUS7L, RAB3A, RNF144B, RUFY1, RYR2, SCNN1G, SEPTIN9, SGTA, SLC34A1, SMN2, SMPD1, SPPL2C, SPTBN4, SRF, STARD5, STAT3, TBK1, TECTA, TGFBRAP1, THBS1, TNFRSF21, TRIM36, UPP1, USP4, VIL1, ZIC1, ZNF568

Column: NIHMS1554664-supplement-Sup_DataSet_5.xlsx-GO_ALS-Unnamed_57
Caption: top of the list by performing an incremental enrichment analysis (Methods, see Supplementary Data 4–**5**)  Supplementary Data 5 Gene ontologies of brain disorder risk genes based on cMAGMA
Genes (92): ANXA3, APOA4, AQP2, ARHGEF10, ASF1A, ATP5F1B, CAV2, CD207, CD40, CD96, CDC25A, CDK2, CEBPA, COL2A1, CRYAB, DDX25, DEFA1B, DISP1, DLG1, DRD3, ELP3, FKBP8, FLNC, FLRT1, GCC2, GHDC, GHR, GRIK2, GTF3C4, HES1, IGF2R, KBTBD3, KCNA2, KCNC3, KCNJ3, KDR, KIAA0319, KLF4, LDB1, LITAF, LOXL1, LPIN1, LZTS3, MAG, MAL2, METTL6, MIB2, MICAL2, MICALL2, MSTN, MYL3, NDRG4, NDUFC2, NUP50, OR5W2, PADI2, PCDHA4, PDCD5, PIK3R2, PIN1, PLA2G3, PLA2G6, PNP, PPARGC1A, PRKACB, PRMT2, PTPRJ, PXDNL, RAC1, RNF111, RNF121, RNF139, ROR1, RTN4, SAXO1, SEMA7A, SLC29A1, SLC41A1, SRC, STARD5, STARD6, TFCP2, TMEM100, TNFRSF11A, TNIP2, TPP1, WDR48, WNT1, ZNF326, ZNF385B, ZNRF2, ZW10

Column: NIHMS1554664-supplement-Sup_DataSet_5.xlsx-GO_ALS-Unnamed_58
Caption: top of the list by performing an incremental enrichment analysis (Methods, see Supplementary Data 4–**5**)  Supplementary Data 5 Gene ontologies of brain disorder risk genes based on cMAGMA
Genes (89): AAAS, APOC1, APOC3, APOE, APOF, APRT, AURKA, BMP7, CAPZA1, CAV1, CDKN1A, CLEC6A, DBNL, DCAF1, DDX6, DIAPH1, DNAAF4, DTD1, DUSP7, EN2, ENAH, ENC1, ERCC2, ESRRA, ETS1, FCER1G, FOXH1, GAPDH, GLI3, GORASP1, GPR161, HCN1, HES5, HMGCR, HSPA8, ICAM3, IFNAR1, IL13, IL1B, ILK, INHBE, JUN, KIF20B, KIF5A, KLHL25, LATS2, LILRB4, LRRC4, LUM, MAP1LC3C, MDGA2, MICALL1, MMP3, MUL1, MYO5C, NKX2-8, NKX6-2, NSUN6, OR14I1, PCDHA2, PDCD6, PDK1, PDLIM7, PRKN, PRLR, PROC, PROX1, PYCARD, RBPMS2, RGS2, RIPK1, RNF166, RNF185, RNF8, RPS16, SAMTOR, SCNN1B, SCUBE1, SCYL2, SDC2, SLC9A5, SMARCAD1, SMTNL1, SPATA46, TARBP2, TBK1, TBX3, THUMPD3, ZBTB16

Column: NIHMS1554664-supplement-Sup_DataSet_5.xlsx-GO_ALS-Unnamed_59
Caption: top of the list by performing an incremental enrichment analysis (Methods, see Supplementary Data 4–**5**)  Supplementary Data 5 Gene ontologies of brain disorder risk genes based on cMAGMA
Genes (89): ACTN2, ACVR2B, ACVRL1, AHI1, AKIP1, AKT2, ANGPTL3, ARID1A, ASCC3, ASCL1, BCL2, BRK1, CCNT1, CD81, CDH13, CERS2, CSK, CTSD, CYP27C1, DDX46, DDX55, DLAT, DMBT1, DUSP18, DYNLL1, EGLN2, EGR3, EIF2AK3, ELP2, FBLN5, FBXL13, FGG, GCH1, GOLM1, GPD1L, HCK, HJV, HSPB1, IL18BP, IL22RA1, INPP5K, IRS2, ITGB2, KCNK1, KCNV1, KLHL33, LARS1, LHX2, LITAF, METTL2B, MYF5, MYH6, NPR1, NSG2, NUP188, OR5K4, OXR1, P2RX1, PARK7, PCDHA1, PDCD4, PELI2, PRKCD, QTRT1, RAB12, RAP1A, RGS4, RIGI, SEMA6A, SIX1, SOX4, STARD6, STK36, SUN2, TBC1D32, TENM4, TMOD2, TPI1, TRMT5, TTLL7, UBE3A, VAMP2, VANGL2, VEZF1, VPS36, WHAMM, WNT5B, WWP2, ZYX

Column: NIHMS1554664-supplement-Sup_DataSet_5.xlsx-GO_ALS-Unnamed_60
Caption: top of the list by performing an incremental enrichment analysis (Methods, see Supplementary Data 4–**5**)  Supplementary Data 5 Gene ontologies of brain disorder risk genes based on cMAGMA
Genes (87): ACADM, ADORA2B, AKR1C2, AMBP, APOD, APOF, BBC3, BBS4, BIN1, BIRC5, CAPZB, CDKN2D, CER1, CERS6, CFL2, CHD4, CNOT1, COL6A1, CRK, CTSH, CYP4F2, DIO3, DPEP3, DUSP10, EIF2B4, ENO2, EZR, FBLIM1, FBXO2, FDX1, FGA, FOXP1, GABRB3, GATA4, GLB1, HAX1, HEY2, HHEX, HMGN3, HSP90AB1, IHH, INO80, ITGB3, KANK1, KCNC2, KDM6B, KLHDC8B, KLHL21, LCP1, LGALS7, LGI4, LRRTM1, MAPK8, MGP, NAT10, NFKBIE, NSD1, OR8A1, OSGEPL1, PIK3R4, PPP3CA, PTEN, PTGES3, PTPN22, RAB32, RAB5C, RAP1B, RBM4, RNF175, ROR2, S1PR3, SCN2A, SDHAF4, SETDB2, SLC35F6, SMAD7, SRPK2, STK11, SYNGR1, TCP10L, TENT4A, TGFB1, TGFB1I1, WNT5B, XIRP2, ZP3, ZSWIM2

Column: NIHMS1554664-supplement-Sup_DataSet_5.xlsx-GO_ALS-Unnamed_61
Caption: top of the list by performing an incremental enrichment analysis (Methods, see Supplementary Data 4–**5**)  Supplementary Data 5 Gene ontologies of brain disorder risk genes based on cMAGMA
Genes (84): ACSS1, ADAM15, ADCY3, ADH7, ARIH1, AXL, BIN1, BMP10, BMPR1A, C5AR1, CCIN, CDKN1C, CER1, CLIC4, COL6A2, COX6A1, CXCR1, CYP4A11, DTD2, EFNA3, ENG, ETS1, FAP, FGB, GAA, GAPDH, GATA4, GCG, GOLT1A, GPLD1, HMGCL, HSD11B2, IFT122, KCNJ4, KDM3A, KIF13A, KIRREL1, KLF2, KLF4, MAD2L2, MAG, MARVELD1, MCM9, MYOCD, NCF1, NCSTN, NEURL1B, NKX6-2, NRP1, NTRK1, NTRK3, OR8D1, PCDHA13, PLEKHM1, PPP3CB, PRMT1, PRMT5, PTPRM, RAB12, RAC1, RGCC, RIPK2, RND2, RPS19, SAMD4B, SCN7A, SIRT1, SKP2, SLC33A1, SMAD6, SPP1, SUB1, TCF21, TEKT4, TERF1, TNNI3, TOX4, TPGS1, TRMO, TRMT61A, TRPV4, UBAC2, UCHL1, VAMP8

Column: NIHMS1554664-supplement-Sup_DataSet_5.xlsx-GO_ALS-Unnamed_62
Caption: top of the list by performing an incremental enrichment analysis (Methods, see Supplementary Data 4–**5**)  Supplementary Data 5 Gene ontologies of brain disorder risk genes based on cMAGMA
Genes (85): ACTN4, ACTR2, AGAP2, ANXA6, AZIN2, BAG2, BAIAP2L2, BANF1, BARHL2, BCL11A, CALR, CBX5, CD247, CD36, CDH17, CDK6, CEBPA, CFC1, CLCNKB, CMTR1, CPO, CX3CR1, DISP1, DISP3, EFNA1, EPO, FBN3, FGF6, FHL2, FOXF2, FXYD6, GATA6, HERC4, HPSE, IMPG1, INO80, INTU, IRX5, IVNS1ABP, JAK2, KCNV2, KIF18A, KIT, KLHL32, KRT8, LAMTOR3, LRP5, MAP9, MCM3, MPV17L, MYO1G, NDNF, NDUFS2, NMU, NNMT, NR4A3, OR5AC2, PCDHAC2, PFKFB4, PITX2, PITX3, PLEKHM1, PTPN11, QRSL1, RAD50, RAP1A, RBFOX2, RNF181, RNF44, RPL18A, RPL32, RPS6KA1, SKI, SMAD1, SORL1, STRA6, TESK1, TOP1, TOR1B, TRADD, TRAT1, VMA12, VRK1, VRK3, YWHAZ

Column: NIHMS1554664-supplement-Sup_DataSet_5.xlsx-GO_ALS-Unnamed_63
Caption: top of the list by performing an incremental enrichment analysis (Methods, see Supplementary Data 4–**5**)  Supplementary Data 5 Gene ontologies of brain disorder risk genes based on cMAGMA
Genes (80): ADH4, ARK2C, ARPC1B, ASCC3, ATP6V1F, BARHL2, BNIP3, CAMK4, CAMLG, CCNA2, CDC20, CLCNKA, CLTA, CNTN4, CSPG4, DICER1, DUSP19, E2F8, EIF3A, EIF4ENIF1, ENC1, EXOSC2, FCGR3A, FXYD2, GDNF, GMFG, HHIP, HMGN3, HNRNPK, IFT172, ITGAV, ITGB3, KBTBD12, KCNG4, LOX, MACROH2A1, MANBA, MAPK3, MDM2, METTL15, MGP, MPZ, MSH2, MST1, NDUFS7, NDUFV3, NPPB, NPS, OR14A16, OS9, PARK7, PCDHAC1, PDCD10, PDIA2, POMGNT2, PRKD2, PROX1, PSEN1, PSEN2, PTK2, PTP4A2, PTPRZ1, RAB18, RNF217, SEC24B, SEC61B, SHROOM1, SOSTDC1, SPTBN5, TBX20, TGS1, TINAGL1, TMEM129, TOR1A, TP53, TRIP11, UBE2D3, UROC1, WNT3, WNT3A

Column: NIHMS1554664-supplement-Sup_DataSet_5.xlsx-GO_ALS-Unnamed_64
Caption: top of the list by performing an incremental enrichment analysis (Methods, see Supplementary Data 4–**5**)  Supplementary Data 5 Gene ontologies of brain disorder risk genes based on cMAGMA
Genes (77): ADNP, ALKBH8, ANTXR1, ARPC1A, BCL2, BZW1, CCN2, CD248, CDKN2D, CEBPB, CHMP4B, CRY2, CTNND2, CTSF, DAB2, DHX9, DNMT1, DPT, DYNC2LI1, EGFR, EZH2, GFRA3, GNE, GRSF1, HCN4, HDAC1, IL10, IL6R, INHBA, KCNS3, KIF6, KLC1, KLHL17, LRRC4B, MACROH2A2, MAP1S, MAPK8, MAPK8IP3, MLEC, NR1I3, NUMA1, OR8B8, PAQR3, PAQR9, PBLD, PCDHA11, PDHA2, PPARD, PRICKLE1, PTP4A3, RAMAC, RANBP1, RBPJ, RGMB, RHOB, S100B, SCARB2, SETD6, SHH, SLC6A4, SMAD4, SMC4, SUB1, SYK, TGFB1, THBS4, TMEM108, TNFAIP3, TRIM56, TRPV1, UHRF2, USP4, VAX2, WNT7A, ZFP36L1, ZNF354C, ZPR1

Column: NIHMS1554664-supplement-Sup_DataSet_5.xlsx-GO_ALS-Unnamed_65
Caption: top of the list by performing an incremental enrichment analysis (Methods, see Supplementary Data 4–**5**)  Supplementary Data 5 Gene ontologies of brain disorder risk genes based on cMAGMA
Genes (78): ACVRL1, APOD, ARG1, ARHGEF7, ATP6V1B1, BIN3, BOK, CCN1, CCR5, CCR7, CDKN2C, CEBPB, CENPA, CFL1, CHID1, CMTR2, COBLL1, COL3A1, CPLX2, CRTAM, CRYBA1, DCDC2, DOK5, DUSP8, EFNB3, FGF21, FOXO3, FTCD, GABARAPL1, GATA4, GLI3, GLRA1, GMFG, HNRNPK, IL17F, INO80C, KCNA5, KCNMB3, KIF27, KLF4, KLHL27, KNG1, LAMTOR2, LARS1, LBX1, LRIF1, LRSAM1, MRPS23, MUC4, NCAM1, NDUFS4, NFASC, NMI, NR1I2, NR5A2, NUP54, OR11L1, OTX2, PCDHA10, POU3F3, PPP1R1B, PRKCD, RAC3, RAD50, RNF139, RPL28, RTN4, SGK3, SLC24A4, SLC34A1, SNRPD3, TFIP11, THUMPD2, VPS33A, VWC2L, WDR19, YTHDF3, YWHAG

Column: NIHMS1554664-supplement-Sup_DataSet_5.xlsx-GO_ALS-Unnamed_66
Caption: top of the list by performing an incremental enrichment analysis (Methods, see Supplementary Data 4–**5**)  Supplementary Data 5 Gene ontologies of brain disorder risk genes based on cMAGMA
Genes (76): ALDH1A1, ANO6, ATP1B1, BBS7, BCL2, BDNF, BMP5, BMP7, BTRC, C9orf72, CANX, CCL24, CCT4, CD58, CENPM, CHD5, CNTN5, COL7A1, DSPP, DUSP29, EAF2, ELP3, ERC1, ESRRG, FUCA1, GNRH1, GPR68, HERC4, IFIH1, IL10, KCNG3, KLHL14, LARS1, LEFTY2, LIMS1, LMBRD1, LRPPRC, LRRC51, MAPK1, MAPK3, MX2, MYOCD, NANOS2, OR5B17, PADI2, PANX1, PARK7, PCDHA12, PDPN, PITX3, PKD2, PML, PMP22, PRKAR1A, PSME3, RIPK1, RIPK2, RPL19, SATB1, SERINC5, SHOX2, SIGMAR1, SKA3, SOX11, SOX4, SPATA2, SPRY1, SYNE1, TLN2, TP53TG5, TPM1, TRIM24, UGT1A7, UQCRQ, VPS53, WNT7A

Column: NIHMS1554664-supplement-Sup_DataSet_5.xlsx-GO_ALS-Unnamed_67
Caption: top of the list by performing an incremental enrichment analysis (Methods, see Supplementary Data 4–**5**)  Supplementary Data 5 Gene ontologies of brain disorder risk genes based on cMAGMA
Genes (76): AAK1, ABI3BP, ANKRD17, ANKRD54, ANXA6, AP1M2, ARID1A, ATP5PB, ATRAID, BOK, CAP1, CCL2, CCNB1, CDKN1A, CHD5, CHMP2B, CHRNB4, CLDN23, CLMP, CXCR1, DAND5, DMC1, DMRTC2, DUSP7, EIF2B2, EIF3A, FBLIM1, FBXO4, FN1, FNTA, FOXN4, FZD7, GATA2, GPC5, GPLD1, HAS2, HCN3, IKBKB, IL18BP, JAM3, KCND3, KIF7, KLF11, KLHL9, KSR1, LPO, LRP12, LRP5, LYPD1, NANOS1, NDUFB6, NOTCH1, NPC1, NUP93, OR5H2, PAK1, PARN, PARP1, PHF13, PHOX2B, PKN1, PRMT3, PSMD9, PTPN22, PTPRT, RPL23, RPS3, SNX25, STK24, THOP1, THUMPD3, WDR35, XPOT, YWHAE, ZFPM2, ZNF300

Column: NIHMS1554664-supplement-Sup_DataSet_5.xlsx-GO_ALS-Unnamed_68
Caption: top of the list by performing an incremental enrichment analysis (Methods, see Supplementary Data 4–**5**)  Supplementary Data 5 Gene ontologies of brain disorder risk genes based on cMAGMA
Genes (76): ACAN, AMPD1, APOA2, ARF1, ASH1L, BBS4, C2CD3, CACUL1, CCNH, CDKN2B, CNTNAP1, CNTNAP2, COG4, COL16A1, COL18A1, DAPK1, DIAPH1, DUOX1, EN1, EN2, FBXW7, FGF8, FGG, FKBP1B, FOXH1, FTO, GAPDH, GFRA1, GOLGA2, GREM2, IL33R, ILK, IMPACT, IRAG2, JUN, KPNA4, LILRB2, LRPPRC, MAPK3, MSGN1, NCOR2, NR4A1, NTRK2, ONECUT2, OR5B21, P2RX4, PCDHA3, PCMTD2, PCNA, PCSK9, PPARGC1A, PRDX2, PRKCG, PTPN1, RAB34, RND1, RRM1, S1PR1, SGSH, SLC39A6, SMARCA4, SMPD1, SNX27, SRF, STK3, SUMO1, SUN2, TAOK2, TCF21, TGFBR2, THOC5, TOR1AIP1, TTF2, UGT1A1, YARS1, ZNF738

Column: NIHMS1554664-supplement-Sup_DataSet_5.xlsx-GO_ALS-Unnamed_69
Caption: top of the list by performing an incremental enrichment analysis (Methods, see Supplementary Data 4–**5**)  Supplementary Data 5 Gene ontologies of brain disorder risk genes based on cMAGMA
Genes (76): ADAMTS9, AS3MT, BTBD18, CCR1, CD36, CDKN1B, CHD7, CLDN1, CRB2, CRTC3, CRYBA1, CTU1, DDX59, DPP10, DRD2, ELP2, EPHA2, EPHA4, ESD, FA2H, FGA, GAS6, GHR, GPAM, GPC6, GPD1, JUP, KCTD6, LARP1, LEO1, MATN1, MEN1, METRN, NAB2, NCOA3, NKX2-5, NKX6-1, NR4A3, NT5C1A, OR5D16, PCSK6, PIAS4, PIK3CA, PIK3R4, PIN1, PLK1, POU4F2, PPARD, PRG4, PRKN, PRPF19, PRPF40A, PTPN20, RAB10, RANGAP1, REP15, RFTN1, RIT2, RNF6, RPL34, SCN1A, SNAPIN, SPACA1, STAT3, STIM1, TAOK3, THOC5, THY1, TMF1, TNKS, TNP1, TNS4, TRIM11, UGT1A8, VTN, YTHDF2

Column: NIHMS1554664-supplement-Sup_DataSet_5.xlsx-GO_ALS-Unnamed_70
Caption: top of the list by performing an incremental enrichment analysis (Methods, see Supplementary Data 4–**5**)  Supplementary Data 5 Gene ontologies of brain disorder risk genes based on cMAGMA
Genes (74): AGAP2, AKT1, BMP8A, BRIP1, CADM2, CAMK2D, CCL7, CCNB1, CDKN2D, CHMP7, CNOT1, CORO1C, CTTN, DRC4, DUSP18, EGR1, ESRRB, F3, FAM111A, FBLN5, FBXO31, FGB, GIGYF2, GRB2, HAND1, HAND2, HELLS, HOMER1, IGFBP7, IL17F, IL22RA2, JAM3, KBTBD13, KCNE3, KIF3A, KIRREL3, LYST, MCM5, METTL25B, MYH10, MYO6, NANP, NAT10, NCKAP5L, NDUFB3, NOTCH1, NSUN6, OR5L2, OTOA, PARK7, PDHB, PHOX2B, PINK1, PPM1A, PRKD2, PSD2, PTPN6, RAB11A, RNF213, RPS13, SCAF8, SENP2, SH3RF1, SH3TC2, SHOX2, TCAP, TCN2, TICAM1, UBN1, VAMP8, VENTX, WNT1, XRCC2, ZFP36L1

Column: NIHMS1554664-supplement-Sup_DataSet_5.xlsx-GO_ALS-Unnamed_71
Caption: top of the list by performing an incremental enrichment analysis (Methods, see Supplementary Data 4–**5**)  Supplementary Data 5 Gene ontologies of brain disorder risk genes based on cMAGMA
Genes (74): ACTR10, ADAM17, ADGRL3, ADH6, AGRN, AKR1C3, ANKZF1, AREG, ARF1, ARRDC3, ATP6V1G1, AZIN2, CACTIN, CCDC40, CCL2, CD300A, CDC73, CDK4, CHEK1, CMTM8, COL1A2, CTSD, CXCR2, DUOX2, EEF2K, EPRS1, EPS15, FOXC2, GAK, GPAM, GPLD1, GPR37L1, HOOK3, HPGD, IFT122, IL31RA, INMT, KCNA3, KLHL41, KPNA5, KRT18, MBD6, MED1, MICAL2, NDEL1, NDFIP1, NDUFS5, NOG, OR5K3, P3H1, PHB2, PIK3CA, PPP2R5D, PTPRK, RABGEF1, RACK1, RAET1L, RANGAP1, SET, SH3BP4, SLC30A10, SNTG1, SOX9, SRSF5, SSBP3, STBD1, STOM, TJP2, TPRKB, TRAF6, TRPV4, VPS18, WASHC2C, ZRANB3

Column: NIHMS1554664-supplement-Sup_DataSet_5.xlsx-GO_ALS-Unnamed_72
Caption: top of the list by performing an incremental enrichment analysis (Methods, see Supplementary Data 4–**5**)  Supplementary Data 5 Gene ontologies of brain disorder risk genes based on cMAGMA
Genes (73): ACVR1C, ADGRB1, AHCTF1, ANXA2, AP3B1, ART3, BST2, C2CD5, C5AR1, CCL8, CDK4, CHMP5, CITED2, CPEB2, DAAM2, DDX54, DUSP22, EQTN, FABP1, GAS1, GDF3, GOLPH3, GPM6A, GREM1, HELLS, HEXIM2, INTU, KCNA2, LAPTM4B, MCL1, MED1, MED7, MGST3, MMP8, NDUFA8, NNMT, NOS1AP, NR2C1, NR2E1, OR4E2, PABPN1, PAFAH1B2, PDCD6, PEAK1, PELO, PER2, PI4K2A, PKIB, PRELP, PRPF19, PTEN, PTPRJ, RGS14, RHOB, RNF152, RUNX1, SBSPON, SCN2B, SERPINB13, SMAD5, SMARCA4, SPIRE1, SULT1B1, SYT17, TELO2, TGFB1, TRIM71, TRMO, TRMT10A, TSPAN1, UQCRFS1, ZFPM1, ZNF350

Column: NIHMS1554664-supplement-Sup_DataSet_5.xlsx-GO_ALS-Unnamed_73
Caption: top of the list by performing an incremental enrichment analysis (Methods, see Supplementary Data 4–**5**)  Supplementary Data 5 Gene ontologies of brain disorder risk genes based on cMAGMA
Genes (71): ADD1, AIRE, APEX1, APOA1, ARIH2, ASTN1, AXL, BMP3, CARD8, CD2BP2, CENPL, CPEB1, CRY2, CYSTM1, DCTN4, DDX39A, DUSP3, EIF2B1, ESRRB, FBN1, FXYD4, FZD2, GABARAP, GAN, GFER, GM2A, GPS2, HEY1, HHIP, KCNG2, KIF5A, KLF4, MAL, MDM2, METTL14, MGARP, MOSMO, MTOR, MYBPC3, NARS2, NDUFA3, NET1, NFKBIA, NLRP7, NNT, NTRK1, OR5H6, PAK1, PDGFRB, PFKFB2, PKIG, PRKCA, PRKCD, RAB2A, RHOB, RNF6, RPS12, RPS17, SEC24A, SEMA5A, SESN2, SH3RF2, SNCA, SPG11, STAT5B, STX12, TBC1D32, TMPRSS6, VPS54, ZFAND2B, ZNRF3

Column: NIHMS1554664-supplement-Sup_DataSet_5.xlsx-GO_ALS-Unnamed_74
Caption: top of the list by performing an incremental enrichment analysis (Methods, see Supplementary Data 4–**5**)  Supplementary Data 5 Gene ontologies of brain disorder risk genes based on cMAGMA
Genes (70): ALKBH8, ANK3, AVIL, CCN2, CER1, CHD6, CHMP7, COL3A1, CRTC1, CTNNA3, CTSL, DAB2, DCTN2, DHFR, DHTKD1, DNAJC15, DOCK9, DPYSL3, EIF2AK3, ETFDH, FZD3, FZD4, GLRA1, GOLPH3, GPNMB, HSPBP1, HYAL1, IER2, IFT46, ITSN1, KCNE1, LHCGR, LTBP3, LY6K, MAGI2, MPST, NAF1, NCAPH, NCOA3, NDRG1, NHERF1, NKX2-5, NR2E1, NUP205, OR5H1, PARP16, PCK1, PDCD10, PDE4D, PLAU, PPT1, PTCH1, RAE1, REC8, RGS14, RNF111, RPS3, SACK1G, SERPINB13, SHH, SPOCK1, TBX20, TP53INP1, USP17L30, VIP, WNT10B, YWHAH, ZDHHC5, ZNF415, ZNRF2

Column: NIHMS1554664-supplement-Sup_DataSet_5.xlsx-GO_ALS-Unnamed_75
Caption: top of the list by performing an incremental enrichment analysis (Methods, see Supplementary Data 4–**5**)  Supplementary Data 5 Gene ontologies of brain disorder risk genes based on cMAGMA
Genes (70): ACTR2, ADGRG6, AKR1C1, ALDH1A2, AMIGO1, APOA1, ARL6, ATP6V0D2, BCL2, BMP6, CACNG7, CCNB2, CD36, CNOT1, COL4A3, DCTN5, DDX27, DRD3, ECSCR, EFEMP1, EGF, EGFR, FBXW7, FERMT1, FOXP2, FXN, GPS1, HTR5A, ID4, IFT140, IGSF10, IKZF3, IL1A, KLF4, LMLN, LTBP2, LY6E, MACROH2A1, MICAL1, MYOG, NCKAP1L, NHP2, NOG, NOTCH1, NTF4, OR5H15, PATL2, PLRG1, PPARG, PSAP, PTPN1, PTPN22, PXDNL, RASSF2, RCC2, RNF166, RNF41, RRM2, SGTA, SNX5, SOX4, SP8, THUMPD2, TIRAP, TUBB6, VASN, VWC2, WNT2, WNT5A, ZRANB3

Column: NIHMS1554664-supplement-Sup_DataSet_5.xlsx-GO_ALS-Unnamed_76
Caption: top of the list by performing an incremental enrichment analysis (Methods, see Supplementary Data 4–**5**)  Supplementary Data 5 Gene ontologies of brain disorder risk genes based on cMAGMA
Genes (67): ADH1A, ADIRF, AKT2, ALAD, ALPL, ANKLE1, BMP4, C9orf72, CALR, CASP6, CDK5R1, CHCHD1, CNTF, CREB1, CX3CR1, DBH, DDX31, DLX2, DPYSL5, DYNC1LI2, E2F8, ECD, EIF4EBP3, FGF9, FLCN, FLNB, FOXA2, GCG, GJA1, GPD1L, HES1, KAT2B, KCNIP1, KCTD21, MEPCE, MUC17, MYOD1, NEU4, NFIA, NINJ2, NKX3-1, OR5H14, PARVB, PIK3R4, PPA2, PRM2, RAB3A, RARG, RPL6, SHH, SKOR1, SMCHD1, SPART, STAT6, TAX1BP1, TBX1, TFDP2, TGFB3, TMEM14B, TRIM58, TRPV4, TWF1, UBOX5, UBQLN1, UQCRH, WARS1, YWHAG

Column: NIHMS1554664-supplement-Sup_DataSet_5.xlsx-GO_ALS-Unnamed_77
Caption: top of the list by performing an incremental enrichment analysis (Methods, see Supplementary Data 4–**5**)  Supplementary Data 5 Gene ontologies of brain disorder risk genes based on cMAGMA
Genes (69): A1CF, ACTN4, ATP8A1, BUD31, C8orf88, CAV2, CD3E, CENPT, CIMAP1D, CTSV, DBNL, DNAAF1, DNAJB2, EIF2B4, ENDOG, EPS8, ESRRA, GCN1, GDF6, GORASP1, GPC2, GREM1, HBA2, HJV, IFIH1, IGF1R, IGF2BP1, IL26, IMPACT, IQGAP1, KCNA4, KCNJ10, KPNA3, LMNA, MAG, MCM8, MUC3A, MYADM, NAA60, NAIP, NDUFV2, NEUROD1, NKX2-2, NR4A2, NTNG1, OR14A2, PARVA, PFKFB2, PKIA, PLCG2, PRKAR2A, PRKCSH, PRKN, PRRX1, PSRC1, PTEN, RBPJ, RDX, RPL24, RXRA, TECTB, THRA, TIRAP, TRIM33, UBE2B, UTRN, VPS51, YARS2, ZSWIM2

Column: NIHMS1554664-supplement-Sup_DataSet_5.xlsx-GO_ALS-Unnamed_78
Caption: top of the list by performing an incremental enrichment analysis (Methods, see Supplementary Data 4–**5**)  Supplementary Data 5 Gene ontologies of brain disorder risk genes based on cMAGMA
Genes (66): ADAM17, ADARB1, ADRA2A, ASS1, AXL, CAV1, CBLB, CCL21, CEACAM8, CLDN5, CNOT6L, COL24A1, COL3A1, CTCF, CTNNB1, DISP1, DNM3, EPHB3, EZH2, FCGR3B, FEZF2, FOXP1, GAP43, GLDC, HELB, HEXA, HEYL, HNRNPA2B1, IFT54, IL33R, KCNJ14, MEF2D, MSX1, MYH6, MYO1G, NODAL, NOXA1, NR0B2, NR1D1, NRAP, NUP35, NUTF2, OR5M10, PTEN, PTPN6, PXN, QTRT2, RERG, RGS12, RNF149, RPTOR, RRS1, RTN4, SCN1B, SCN3A, SKA2, SLC25A23, SOSTDC1, SSR3, TCP1, TNN, TOM1L1, UBE2L3, USP44, VIPAS39, WARS1

Column: NIHMS1554664-supplement-Sup_DataSet_5.xlsx-GO_ALS-Unnamed_79
Caption: top of the list by performing an incremental enrichment analysis (Methods, see Supplementary Data 4–**5**)  Supplementary Data 5 Gene ontologies of brain disorder risk genes based on cMAGMA
Genes (64): ACD, ADH7, AKT1, ALPP, ARL13B, BMP8B, CCDC137, CDK9, CENPK, CISH, CLU, COL8A2, COX7C, CREBRF, CTNND1, CXCR6, CYC1, DCST1, DCTN3, DGUOK, DLX2, ELAC1, EPHA7, FXYD5, GCNT2, GRB10, HES5, IFI30, IFIT5, KCNB2, KCTD11, KIF24, LAMB2, LUZP1, MYH6, NCMAP, NOCT, NUP93, OR5M1, PHETA1, PIK3R5, PLA2G4F, PPARG, PRKCD, PYGO2, RARA, RB1, RBPMS, RHOU, RPS15, SERPINB6, SFN, SFRP4, SH3RF1, SHANK2, SLC5A10, SMARCA4, TACSTD2, TMOD1, TRMT44, VTI1A, WASL, WNT3A, ZFP91

Column: NIHMS1554664-supplement-Sup_DataSet_5.xlsx-GO_ALS-Unnamed_80
Caption: top of the list by performing an incremental enrichment analysis (Methods, see Supplementary Data 4–**5**)  Supplementary Data 5 Gene ontologies of brain disorder risk genes based on cMAGMA
Genes (66): ACTR2, ACVR1B, ADH1B, ALPG, ATXN7, CAPN10, CCN2, CD58, CDK1, CEBPB, CNTN2, COBL, CTU1, CUL4A, DEFB114, DERL1, DHTKD1, DNM1, EFNA5, EPHA4, ERRFI1, FBLL1, FMOD, GPX8, HELZ2, HJURP, HMGCR, LAMB2, LTBP4, MAPT, MMP21, NEUROD6, NHLRC1, OR5M11, PAICS, PCNA, PINK1, POU3F2, PRKAA2, PTPRK, RAN, RBM46, RNF111, RNF25, RNF6, ROBO1, RPTOR, RPUSD3, RYR2, SALL1, SKOR2, SLC24A2, SMURF1, SOSTDC1, SPTBN1, TCAP, TEKT3, TGM2, THBS1, TLX2, TRIM14, TRIM24, TRPM4, TSC2, TXNDC5, UNC5D
